Paper: PMC13617652
Gene lists read by software from the paper's tables and supplementary files (Rummagene). Names were converted to human gene symbols, whatever the organism studied; row order is not kept.

Column: ijbsv22p7557s2.xlsx-S1-Unnamed_2
Genes (678): AARS1 ABCD3 ABCE1 ABCF1 ABCF2 ABRAXAS2 ACAD11 ACAT1 ACIN1 ACLY ACOT9 ACSL3 ACTN1 ACTN2 ACTN4 ACTR3 ADAR AFG2A AFG2B AFG3L2 AGK AGO1 AGO3 AHCYL1 AHSA1 AIFM1 AKAP8L ALDH18A1 ALKBH5 AMOT ANAPC7 ANKZF1 AP1B1 AP2A1 AP2A2 AP2B1 AP2M1 AP3B1 AP3D1 AP3M1 APOBEC3C APOBEC3D APOBEC3F ARCN1 ARF1 ARF3 ARF4 ARHGEF2 ARPC2 ASCC2 ASNS ASPH ATAD3A ATAD3B ATAD3C BABAM1 BABAM2 BAG5 BCLAF1 BRCC3 BRD2 BRIX1 BUB3 BYSL C17orf75 CACYBP CALU CAND1 CAPZA1 CAPZB CASC3 CCDC47 CCDC9 CCNT1 CCT2 CCT4 CCT5 CCT6A CCT7 CDC23 CDC27 CDC5L CDC73 CDK1 CDK11A CDK11B CENPV CHD1L CHORDC1 CKMT1A CLPB CLPX CMAS CMTR1 CNBP CNOT10 CNOT11 CNOT3 CNP COPB1 COPB2 COPG1 COPG2 COQ8A CORO1C CPSF6 CPSF7 CPT1A CRNKL1 CSE1L CSNK1D CSNK1E CSNK2A1 CSNK2A2 CSNK2A3 CSRP2 CTNND1 CTPS1 CTTN CUL1 CUL3 CUL4B CWC22 CWF19L1 DAP3 DARS1 DARS2 DAZAP1 DBN1 DBR1 DCAF7 DCP1A DDB1 DDX10 DDX18 DDX20 DDX23 DDX28 DDX39A DDX39B DDX41 DDX47 DDX50 DDX54 DDX55 DHX16 DHX40 DIMT1 DIS3 DKC1 DLG3 DNAJA1 DNAJA2 DNAJA3 DNAJC2 DNAJC7 DPM1 DRG1 EARS2 EDC3 EDC4 EED EEF1G EEFSEC EFTUD2 EIF2AK2 EIF2B3 EIF2B4 EIF2D EIF2S2 EIF2S3 EIF2S3B EIF3CL EIF3E EIF3G EIF3H EIF3I EIF3M EIF4A2 EIF4B EIF4G2 EIF5 EIF5A EIF5A2 EIF5AL1 ELAC2 ELAVL2 ERLIN2 EXOC4 EXOSC10 EXOSC2 EXOSC3 EXOSC7 EXOSC8 EXOSC9 EZR FAF2 FAM91A1 FARSA FARSB FASTKD2 FBL FHL1 FIP1L1 FTSJ3 FUBP3 GARS1 GART GEMIN4 GEMIN5 GLUD1 GLUD2 GLYR1 GMPS GNE GNL2 GNL3 GRSF1 GRWD1 GTF3C2 GTF3C3 GTF3C4 GTPBP1 GTPBP10 GTPBP4 H2BC12 H2BC13 H2BC14 H2BC15 H2BC18 H2BC4 H2BC5 H2BC9 H3-3A H3C1 H3C15 HADHA HADHB HBS1L HDAC2 HDHD5 HEATR3 HELLS HERC5 HK2 HLTF HMMR HNRNPA1L2 HNRNPA1L3 HNRNPC HNRNPH3 HNRNPLL HNRNPR HP1BP3 HSPA14 HSPA1B HSPA1L HSPA4 HSPA6 HSPH1 IARS2 IDH3B IGF2BP2 IK ILK IMMT IMPDH1 IMPDH2 IPO5 IPO7 IRF2BP1 IRF2BP2 IRF2BPL IRS4 ISYNA1 IVNS1ABP KARS1 KIF2A KIF2C KIF5B KIFC1 KPNA1 KPNA2 KPNA3 KPNA4 KPNA6 KPNB1 KRI1 KRR1 KRT1 KRT10 KRT16 KRT17 KRT2 KRT6C KRT75 KRT8 KRT9 LACTB LARP4 LARP4B LARP7 LASP1 LBR LIMA1 LONP1 LRRC47 LSG1 LSM12 LTV1 LUC7L LUC7L2 LUC7L3 LYAR MAGED1 MAGED2 MAGOH MAGOHB MAP2K3 MAP4 MAPK1 MAPK3 MARS1 MAZ MCM3 MCM4 MCM6 MCM7 MCMBP MEPCE METAP1 METTL13 MEX3A MICU2 MKRN2 MOGS MRE11 MRM3 MRPS22 MRPS27 MRPS35 MRPS5 MRPS9 MSH2 MSI1 MSI2 MSN MTA2 MTDH MTHFD1 MTHFD1L MYO1C MYO1D NAA15 NAMPT NAP1L1 NARS1 NAT10 NCAPG NCAPG2 NCBP1 NCBP3 NCKAP1 NCLN NDUFA9 NDUFS1 NEDD1 NEMF NIFK NIPSNAP1 NKRF NMD3 NOB1 NOC4L NOP14 NOP2 NOP58 NOP9 NOSIP NSF NSUN2 NSUN5 NT5DC2 NUP93 NVL NXF1 OLA1 OPA1 PABPC3 PABPC4 PACSIN3 PAF1 PAICS PARP1 PATL1 PAXBP1 PCBP1 PCBP2 PCBP3 PDCD4 PDIA6 PES1 PFKL PFKM PFKP PGAM5 PHF6 PIP5K1A PLK1 PLRG1 PLS3 PNN PNPT1 POLD1 POLD2 POLD3 POP1 POTEE PPAN PPIL4 PPP2R1A PPP2R1B PPP2R2A PRDX6 PREB PRKACA PRKACB PRKAR1A PRKAR2A PRKRA PRMT1 PRMT3 PRMT5 PRPF19 PRPF31 PRPF38B PRPF4 PRPF40A PRPF6 PRPS1 PRPS2 PRPSAP1 PRPSAP2 PSIP1 PSMD2 PSMD3 PTBP3 PTCD3 PUF60 PUM1 PURB PWP1 QARS1 RAE1 RBBP4 RBBP7 RBM10 RBM15 RBM17 RBM22 RBM25 RBM28 RBM34 RBM39 RBM4 RBM4B RBM8A RBMX RBMXL1 RCN1 RCN2 RDX RECQL RFC2 RFC3 RFC5 RIOK1 RNF214 RNH1 RNPS1 RO60 RPAP3 RPL10 RPL10A RPL11 RPL12 RPL13 RPL13A RPL14 RPL15 RPL18A RPL19 RPL21 RPL22 RPL23 RPL23A RPL26 RPL26L1 RPL30 RPL32 RPL5 RPL7 RPL8 RPLP0 RPLP2 RPN1 RPN2 RPP40 RPS10 RPS11 RPS15 RPS15A RPS16 RPS17 RPS18 RPS19 RPS23 RPS24 RPS27A RPS5 RPS7 RPS8 RPS9 RPSA RPSA2 RTCA RUFY1 RUVBL1 RUVBL2 SAMHD1 SAP18 SART1 SART3 SCYL1 SEC63 SF3A1 SF3A2 SF3A3 SF3B1 SF3B2 SF3B3 SF3B4 SGPL1 SH2B3 SKIC8 SLC25A1 SLC25A10 SLC25A11 SLC25A12 SLC25A13 SLC25A3 SLC25A6 SMN1 SMU1 SND1 SNRNP40 SNRNP70 SNW1 SNX9 SPATS2L SPDL1 SRP54 SRP68 SRP72 SRPK1 SRPK2 SRPRA SRRM2 SRSF1 SRSF10 SRSF2 SRSF4 SRSF6 SRSF7 SRSF9 SSBP1 SSRP1 STAU1 STAU2 STIP1 STRAP STRBP STUB1 SUN2 SUPT16H TAF15 TARDBP TARS2 TBL2 TCERG1 TCP1 TDRD3 TECR TES TEX10 TFB1M TFIP11 THOC1 THOC5 TIMM50 TMPO TNPO1 TOP1 TOP3B TP53 TRA2A TRA2B TRAF2 TRIM21 TRIM25 TRIM28 TRIP13 TRIP6 TRMT10C TRMT1L TRMT2A TSR1 TUBA3D TUBA3E TUBB TUBB8 TUBB8B TUBG1 TUBG2 TUBGCP2 TUBGCP3 TUBGCP4 TUBGCP5 TUFM U2AF1 U2AF2 UFL1 UHRF1 UMPS UNC45A UNK UPF3B UQCRC2 USP16 USP39 VDAC2 VIM VPS26A VPS35 WBP11 WDHD1 WDR11 WDR26 WDR77 WDR82 WTAP XAB2 XPO1 XRCC5 XRCC6 YARS2 YBX3 YME1L1 YTHDF1 YTHDF2 YWHAB YWHAE YWHAG YWHAH YWHAQ YWHAZ YY1 ZBTB35 ZC3H11A ZC3H14 ZC3H15 ZC3H7A ZC3H7B ZCCHC3 ZKSCAN8 ZNF512 ZNF598 ZNF622
